Paper: PMC7375233
Source: Rummagene, which extracts columns of genes from supplementary tables. Genes are given as human symbols even where the study used another organism, and not in the table's order.

Column: ADVS-7-2000531-s003.xlsx-Sheet1-Protein
Caption: Supplemental Table 3  Click here for additional data file
Genes (13): EXTL3 GRN CDC50A GRIK3 CPA3 SLC39A6 THY1 IGSF3 NPC1 TNC MEGF10 COMP APOH

Column: ADVS-7-2000531-s002.xlsx-Sheet1-Protein
Caption: Supplemental Table 2  Click here for additional data file
Genes (28): ITIH1 SERPINA10 ZP3 EDEM1 PZP FGG CFB C4BPA CFH ALB C5 STAB1 SCARB1 SERPIND1 LNPEP GC TTR LRG1 ZP2 ADGRF5 ZP1 NRXN1 PROC COL6A1 C8G PON1 AMBP CPN2
